Paper: PMC8059408
Gene lists read by software from the paper's tables and supplementary files (Rummagene). Names were converted to human gene symbols, whatever the organism studied; row order is not kept.

Column: Data_Sheet_1.CSV--cellcyclemarker
Caption: determined as cell cycle-associated genes. Finally, 1,875 genes were recognized as cell cycle-associated genes (**Supplementary Table 1**)  Cell cycle-related genes  Click here for additional data file
Genes (1807): HAUS3 HCFC1 KLF11 MAPK15 PBX1 MITD1 USP37 WDR6 TAOK2 VCPIP1 SEPTIN8 RUVBL1 CALM3 NLRP2B BID EPGN NSL1 HSF1 PSMA4 BAX HEPACAM FEN1 PDCD6IP EIF4E POLA1 SRSF5 HAUS5 ANAPC1 YWHAE FOXO4 NPM1 MCIDAS RPRM TEX14 RBM14 BTC TEX15 RMI2 MAX CETN3 MED1 INO80 CNOT8 LSM10 FGFR1 RALA NSMCE2 PBRM1 WBP2NL DAPK3 COPS5 ANAPC16 HSPA1A SPRY1 THOC5 NUF2 SMC1A UHRF1 BRINP3 SMOC2 TUBB6 NAA10 LILRB1 SLFN11 POGZ HRAS KIF18B TUBGCP5 AURKA NIN RPS6KB1 TNF DNM2 RPL23 TRIM36 SGO2 PER2 UNC119 KIF23 FAM107A CDK8 SEPTIN1 AKT1 RFWD3 BRCA2 CENPW FMN2 CTBP1 PSMA2 USP9X SDCBP GNAI2 PLK3 PKHD1 PSMA5 TTC19 AHCTF1 CNTLN PRKCB SPATA22 CRADD GMNC IPO7 RAD51D UBE2C MSH6 WEE1 CENPS CDK2 ADAM17 NPM2 BAP1 RASA1 DDX3X HSP90AA1 LAMTOR5 NF2 PCNA CKS1B RIPK1 GIGYF2 SYCP2 PHOX2B PPP1R13B YWHAG PSMB5 MAPRE3 SSNA1 PTPA SPTBN1 CDC25A SLC38A9 MARF1 HAUS7 FLT3LG SKP1 CSNK2A1 CUL2 SOX4 SPIRE1 NEDD1 MZT1 PPP2R3B CXCL8 MLH3 SLC25A33 PHGDH MYBBP1A ANKRD17 RAD21L1 TUBA4B GAS6 CEP97 TGFBR1 ARL8A HIRA CHEK1 CDK15 CCNI2 EPB41L2 UBXN2B SETDB2 NANOS2 SMAD4 NFE2L1 PRR5 BIRC2 CCNT2 TMEM14B GAK PRMT1 MRPL41 FOXM1 PSMA3 ID4 SIRT7 ZFYVE19 DNA2 CEP250 CFL1 OPN1MW PRIM2 MICAL3 TDRD12 CSPP1 HSPA1B NEK1 SIRT2 PPP1R12B E2F1 SYF2 CCND1 SPAST ODF2 CHMP2B CDKN2D RPA2 TSC1 CDKN3 HEXIM2 TSPYL2 CDK5RAP1 RNF8 C10orf90 MAPK4 BCL2 WEE2 DCLRE1A CEP43 STAG1 PPP1R10 EZH2 PTPN11 DEUP1 NOLC1 SEPTIN2 RPS6KA1 USP22 GPR3 POLE2 RASSF2 CHORDC1 BTBD18 AFAP1L2 ATAD5 SPIN2B EGFR LGMN MRGPRX2 PRDM5 PIM2 CALM2 PSMA8 PRDM9 MCM8 RPS3 IQGAP3 MCMBP KLF4 CHTF18 SMARCB1 CETN1 UHRF2 GJA1 TPX2 SOX15 THOC1 TXNIP CEP295NL PTPN6 SYCE1 RING1 RPRD1B GAS2L1 GPR15LG SYCE1L PLK1 FOXC1 MTBP LAMTOR2 TPD52L1 NUDT15 SMC4 PTPRC CDK2AP2 SIRT1 YWHAQ CSNK1A1 PTEN BCR DDRGK1 SMC2 GSK3B CTDNEP1 ORC2 FZD9 AAAS PKN2 PARD6A ABRAXAS1 CCNE1 TFAP4 POLD3 PRKACA CCNB2 TIMELESS PAFAH1B1 NASP CRY1 CALM1 RAD9A FHL1 POU4F1 MECP2 STK33 MTA3 H1-8 CD28 HTRA2 CDKL3 TP53INP1 SHCBP1L PIMREG FGF8 TUBA4A PRKDC RBL1 HMGN5 REC114 UBE2D1 ANKLE2 PSMD9 PDGFB CDKL4 CKS2 TAF2 DUSP3 NHERF1 CEP120 PDE3A MND1 PCID2 CCNO TPRA1 CDKN1C KIF25 TAF1L NEUROG1 CDC34 MAP3K8 SIN3A NPR2 CDK5RAP2 DCDC1 TAS2R13 RHOB PSMC4 E2F6 RRAGC YAF2 BRSK2 ZPR1 CCDC124 KCNH5 NME6 OPN1MW2 RB1 SEPTIN12 UBR2 CLTC NEK3 UBE2I PDXP KIF22 MAP9 CYP26B1 ORC3 CD2AP PSMG2 TAL1 DCLRE1B CROCC HINFP ANAPC10 PTCH1 ZW10 USP17L2 CGRRF1 WASHC5 SEPTIN11 FBXL22 CHEK2 GTF2H1 TPR FIGN BRCA1 EIF4G2 TGFB1 IFNG CDK14 PSMA6 DHFR RAB11A EHMT1 BTG3 BCL6 GAS1 TRIM71 SENP2 TRIM35 TGFA CTDSP1 DYNLT3 IGF2 BARD1 SH2B1 JUN MLF1 CHMP4B BTRC CDH13 MCM6 MADD BMP7 CACUL1 CDK12 TUBG1 CHAF1B GMNN CCNYL1 ENSA AKAP8L FES JTB CDK11A SUV39H2 CNTD1 GLI1 TOM1L2 CDKL2 TUBB8 CUZD1 NEDD9 ERCC1 PHC3 SDE2 AGO4 SGO1 TBCD USP44 LRP5 MCTS1 CYP1A1 CDK5 PGGT1B ID1 PSMB10 APBB2 APPL2 MIF TUBA1A HMGA2 ANAPC11 OIP5 FER GNAI3 CEP63 LATS1 BECN1 RFC3 MEIOB CEP135 DUX4 GPER1 MEIOC CEP41 PSME2 RHNO1 JADE1 ACTR1B LSM11 TCF7L2 KLHL21 PPME1 USP16 CDC26 ECT2 DCTN3 CAMK1 KLHL9 MAP2K6 ACVR1B NAA50 TDRKH USH1C KIF15 PSMD4 E2F5 GADD45B NACC2 PSMD13 ACTR2 KIAA1614 ING4 RFC5 SPHK1 FAM32A PPP1CB LAMTOR4 TIMP2 AJUBA PSMB11 CASP8AP2 CCAR2 NSUN2 CUL9 ZNF268 LFNG ATR ERCC2 ASZ1 SEPTIN6 PBK RPS6 KCTD11 PPM1A ANGEL2 FOXG1 TUBA3E PNPT1 KIF20B RNF4 MELK TGFB2 PSME4 DLGAP5 RAD54L FBXO43 PLD6 SFPQ NUP214 BOD1 PCNT PRKACB RALB WASL CENPT DONSON CDK1 SYCP3 SIX3 WDHD1 PHC1 GATA3 FIGNL1 LMLN GPSM2 PSMB4 INTS13 BAK1 IFNW1 CDC123 RINT1 CEP72 ERCC3 CTCF CEP290 ARL2 CYLD PRKCA MCPH1 NEK4 JUND POLE3 DDX39B CENPX SKA1 SUZ12 DIS3L2 SMIM22 INHA NCAPG2 ARF1 SYCP1 PRIM1 METTL3 TOP2A RBM38 MECOM ZNF830 CHMP1A NDC1 ATF5 OPTN ANKRD31 E2F8 E2F4 LRRCC1 RFC4 DCUN1D3 CDKN2C TACC3 NPAT PHIP PHB2 APAF1 KIF3B ABL1 NUPR2 PRKAA1 RGS14 MEIS2 SACK1D SVIL FOXE3 RPA1 PINX1 ATM PHLDA1 KANK2 BLCAP TP53BP1 ANAPC5 DYNLL1 RNF212 SERTAD1 RPS27L PSMC5 AATF AHR KLHDC8B RAD1 ASPM TRNP1 YWHAB CDK10 ESX1 PTGS2 NCOR1 HMMR SUGT1 PPP1R9B NUGGC CDK2AP1 MPLKIP TLK2 GJC2 SON RAD21 CTDSP2 SOX11 DBF4B AIF1 HYAL1 USP3 IGF1 CATSPERZ CCNQ DDX4 ABRAXAS2 IL10 TUBA1B PRKAG1 KIF2B RIOK2 WNT4 TUBB8B WTAP MACROH2A1 CEP131 JUNB NUPR1 TERB2 NCAPD2 ING1 SBDS HFM1 SASS6 NUP62 HHEX CDC16 TUBA8 USP51 CCNY CSNK1D RRP8 CDK20 PSMD14 CLTA PSMC3IP PCM1 PRKAR1A CCNL1 SAPCD2 SLX4 SLC2A8 SEPTIN5 DRD3 KIF2A PSMD5 BTN2A2 PDCD2L MARK4 DSCC1 E2F2 SIAH1 NUMA1 SMC5 CNOT1 MASTL DBF4 CHMP1B TDRD1 PMF1 CENPF TUSC2 ALOX15B UBA3 PAF1 PARD6G ESCO2 HBP1 PSMB3 PPM1D CHMP3 RRAGD EGF XPO1 ACTR10 SRC MAD2L1 CECR2 KNL1 ILK KAT2A AURKAIP1 FBXW7 GEN1 AKAP9 DYRK3 NUDT16 PHF23 PEA15 CCAR1 POLDIP2 CHMP6 HAUS8 TOPAZ1 NR2F2 CDC23 NUDC GSPT1 NLE1 H2AX CIT NDEL1 ADAMTS1 SFI1 MEN1 TUBB2A ROCK1 ZNF16 SYCE2 EIF4G1 PPP1CC RAD9B PPP2R2B CCPG1 PRKAG2 GSPT2 FGFR2 HUS1 FANCA FAM9A PRPF19 DDB1 FEM1B DNMT3A CNOT9 ANXA11 SMC1B SIK1 UBB BUB3 TMEM67 AXIN2 ANAPC13 USP47 CARM1 SUV39H1 FBXW5 SLC6A4 KLK10 PCGF2 TSG101 CEP70 ARPP19 INTS3 ERCC4 RTTN NUP43 CNOT3 BIN1 USP29 CAMK2A CDC14A PSMB9 SSTR5 JMY MAD2L2 MEI1 MYH9 CEP164 MIS18BP1 STAG2 MAD1L1 CCNB1IP1 NOTCH2 ATP2B4 PSMD3 MAP2K1 TFDP1 MCM4 KIF2C PCLAF CDC45 KATNA1 CDKN1A LIF MIIP ZFYVE26 CCNG2 PSRC1 NUP37 PARD3 CDC73 USP33 TERF1 RFPL1 WNT9A ANAPC15 CCNP CTDSPL PTP4A1 EVI2B TRAPPC12 TTL ERCC6L EXO1 CDK5R1 ANKRD53 DAZL FBXO6 PRNP SPC24 CINP TTN FBXL15 UPF1 LIG4 MYBL2 CUL7 CTC1 CETN2 EFHC1 HES1 BCCIP ORC6 CASP2 DRG1 EPS8 NINL MDC1 NEK6 SH3GLB1 INHBA CNOT12 ACVR1 BTG2 KMT2E PRKAB1 TP53I13 PDS5A ECD BUB1 CHFR IL1B CCL2 USP28 ALKBH4 CCNF STRADA ERN1 NABP2 YWHAZ LLGL2 MAP3K20 SPC25 OSGIN2 CDC27 SMAD2 ANAPC4 PSMD6 RNF2 DCTN2 SUN2 NCAPH2 TP73 CDK16 RRM1 DMTF1 KPNB1 STOX1 PRDM11 GPR132 EIF2AK4 VRK1 MOV10L1 CLSPN PSMB1 YTHDC2 RPS6KA3 MAU2 FANCD2 HDAC8 TEX11 BRD4 RFC2 POLE4 FLNA PRKCE ITGB3BP PPP1CA ZBTB49 TACC1 EREG ARF6 EPC1 CNEP1R1 SENP6 RCC1 MIS12 RAB11FIP4 ALMS1 TMEM250 BMP4 BOD1L2 CBX3 PSMA7 TIPRL ORC1 EPB41 WNT10B RAN CNTRL NEUROD1 EMD RSPH1 RRAGB ACTB PSMB6 CCNG1 BAG6 PSMD1 C14orf39 PLK5 CCNA2 EVI5 ZBTB17 TBCE CCNDBP1 TUBE1 PYHIN1 HPGD MIS18A PRPF40A RAB35 POLD2 RARA RPL24 DACT1 TIPIN MAPK3 GAS2 NABP1 ATRX DYNLT1 CDK3 WHAMM TMOD3 TADA3 PPP6C EME2 PPP2R2D ARHGEF10 PIN1 LIN37 CDC7 SPOUT1 BANF1 RUNX3 FBXW11 ENTR1 PCGF6 RAD54B CENPK PIWIL2 POC5 CSNK2A2 HLA-G HGF ROPN1B NDC80 RBX1 MAPK14 P3H4 SPIN2A NEK10 SLF1 RABGAP1 RTKN PPM1G MAD2L1BP PDCD4 CEP78 CDK5R2 NEK9 KRT18 SEPTIN7 SPIRE2 SETMAR ZFP36L1 MAPK6 BIN3 MAP4 CENPE TMEM8B PPP2CA FSD1 POLD4 THAP1 KDM8 NCAPD3 KIF3A REEP3 TUBB4B CDT1 MNAT1 CSNK1E TTC28 KNSTRN FOSL1 ZNRD2 NAE1 BRD7 PUM1 EML1 TERB1 IRF1 CHAF1A TUBD1 NOTCH1 NTMT1 NR4A1 IRF6 SENP5 NPPC EID1 PSMD7 PAGR1 NOP53 EIF4EBP1 HSP90AB1 RPL26 E4F1 CRLF3 CEP126 TAF1 NBN CREBBP LAMTOR1 RAD51C PIWIL3 LIN9 RASSF1 CKAP2 INSR THBS1 MUS81 E2F7 AUNIP TSC2 TENT4A CAV2 ZNF207 PRKAG3 HASPIN CNTROB HECA PCNP LIN52 AICDA WAC ANXA1 TMPRSS11A BRINP2 VCP APPL1 KIF13A BTG4 DDIT3 L3MBTL2 PAXIP1 NUP88 MCM2 EME1 KASH5 AZI2 CCNC RIF1 HACE1 SPIN1 PIWIL4 HAUS4 SMAD3 SPECC1L KNTC1 INCENP TGFB3 DOT1L SMC3 SFRP1 HJURP MAJIN CDCA5 LZTS2 XRCC3 PRKCD ORC5 CABLES1 MAPK12 TOP2B CCNE2 SKP2 VPS4A HEXIM1 NEK11 BCL2L1 PPP1R1C SKA2 CCDC8 TRIOBP RCC2 SKA3 CNOT7 POLA2 CCP110 ASCL1 ROCK2 PTK6 PSME3 USP8 FAM9C UBE2E2 HDAC2 FBXL3 SLC26A8 PELO EED HNRNPU ESRRB BOP1 TOM1L1 YWHAH STRADB KHDRBS1 MSX2 PIK3C3 HORMAD1 SPRY2 SPICE1 MSH3 OBSL1 CDK18 URGCP ZFHX3 TOP6BL PSMC1 SCRIB PAK4 CEP192 HECW2 HTT RCBTB1 TYMS TENT4B PSMA1 DMRTC2 BCAT1 CGREF1 GOLGA2 TUBB1 ANK3 CTCFL DIRAS3 SHOC1 TAF6 MTOR PSMD12 TRIM21 RNF167 STAT5B SEPTIN10 VASH1 CCSAP TP53BP2 ZFP36L2 CDK19 SGSM3 PRKAB2 YY1AP1 KIF14 FKBP6 FAP FASTKD4 PSMF1 MCM5 TTBK1 OR1A2 CUL4A BMI1 BEX2 SMARCD3 FZR1 TERF2 TUBGCP2 STK10 TREX1 CDC37 PROX1 BLM TICRR MISP PSMC3 PAX6 EZR RHEB MAPK7 BRIP1 KIF20A CEBPA MAPRE2 RAB6C NR3C1 PPP1R15A CCNA1 FBXO7 NR4A3 TUBGCP3 MSH5 RPS6KA2 HAUS6 SND1 SPO11 TOP3A FANCI NUSAP1 MGA LIG1 PSMD11 STXBP4 SAXO6 NEK2 SUN1 PARD3B SETD2 CENPC SPAG5 HUS1B IL1A TLK1 THAP5 PTPN3 YTHDF2 TUBB2B PPP2R2C DAB2IP MED25 SEPTIN9 INSM2 LRP6 PPP1R12A BMP2 NSFL1C RACK1 USP39 DMRT1 PKP4 CDK5RAP3 PSME1 PRMT2 CDK7 PTTG1 ASAH2 POLD1 CHMP4A MCM7 CUL4B DSN1 GPNMB NCAPG TUBGCP6 HIPK2 BRINP1 WNT5A WDR76 CDKN1B CTDP1 C6orf89 RXFP3 TARDBP CDK17 ARID3A IL12A ANAPC7 RHOU PDGFRB CITED2 MYOCD SLF2 RBBP7 FYRD1 SNX18 MNS1 MEPCE ARAP1 STARD9 MKI67 STAT3 SOX9 OR2A4 PARD6B MS4A3 NUBP1 DNMT3L ERCC6 ANAPC2 TUBG2 MAPK1 UBE2B SNX9 STMN1 MDM2 RAD50 ABCB1 CAMK2N1 MYC PPP2R1A SEH1L SEPTIN4 POLE TEX12 RAE1 BBS4 CHD3 LCMT1 KMT5A SSX2IP SKIL TUBGCP4 STEAP3 GADD45G MYH10 ORC4 AURKC MCMDC2 AURKB SAC3D1 ZNF703 GOLGA8O CDC25C BACH1 RAD17 CDC42 MLST8 CCNB3 NUDT6 FOXA1 CREBL2 BCL2L11 VPS4B CENPV CABLES2 CDKL5 SPDYA PIAS1 TAOK3 NIPBL SOX2 CUL1 WDR62 EHMT2 ZWILCH ZNF655 KIF18A RAD23A CDK9 GIT1 PRC1 RNASEH2B CNOT4 PIWIL1 CCNJL REC8 TAF10 SNX33 CUL3 CDCA2 CHMP5 TXLNG DYNC1I2 HMG20B IKZF1 SMARCAD1 RRS1 NES OVOL1 SPDL1 MAPK13 RYBP ANLN PHACTR4 CCND2 TGM1 RNF212B RECQL5 PARP3 FBXL7 SYCE3 ATF2 PSMB2 ZMYND11 CDK13 ZNF385A CUL5 ERH MRNIP LMNA BRDT CLASP1 XRCC2 YEATS4 CCNL2 PHF13 ZMPSTE24 HAUS2 CBX5 UTP14C PRKAR2B ATRIP LAMTOR3 RNF112 MSH4 MYO19 LZTS1 RANBP1 CXCR5 TUBAL3 ID3 PES1 CCNJ CNOT11 PPP2R2A DDIAS DTL TAOK1 CLIC1 RAD51B TOPBP1 STAMBP XPC PPP2R5B PPAT ECRG4 PLK2 GIPC1 TUBB TTLL12 CDKN2B PKD2 MOS IQGAP1 TP53 OPN1LW BRSK1 SUSD2 AKT2 EML4 STK11 TTYH1 CDC14C RTEL1 HDAC1 ING2 ARL3 CIB1 FZD3 PIK3R4 CCND3 NKX3-1 GBF1 MEI4 NOX5 TRIM32 LLGL1 SEPTIN14 PML WAPL RPA4 CEP55 GTSE1 IL12B ANKK1 APP APEX1 PDS5B CDK6 BTG1 MOK FAM9B CCN2 KLLN GATA6 KIF4A DACH1 RBBP8 LIG3 WRAP73 PRR11 CTNNB1 ZNF503 PRKAA2 KLHL13 CDC20 MYOG PSMD10 RMI1 FANCM PSMD8 MEIKIN CDCA3 MAP10 ACTR3 RB1CC1 RGS2 CENPA PPP5C RIDA IST1 IHO1 KIZ MX2 LEP KLHDC3 PKD1 BORA TNKS PIM3 PIDD1 KLHL22 PRDM7 CENPQ HERC5 BABAM1 TET2 SDCCAG8 SPDYC CLTCL1 TAS1R2 DDX11 CHAMP1 STRA8 ACTR1A ZWINT RBL2 CKAP5 TNFAIP3 RPTOR CAB39 AKAP8 CCDC69 MAEA PSMB7 PSMB8 GEM TBX3 MLH1 MAPRE1 NEK7 CCNT1 ITGB1 RGCC LATS2 CDC25B CNOT6 BRCC3 PRCC DHCR24 FBXO31 MDM4 HAUS1 MYB UBE2L3 CCNK MCM3 RDX CHMP7 PTTG2 RFC1 PSMC6 GDPD5 UBE2S UHMK1 PPP3CA GOLGA8N ID2 UXT PCBP4 HORMAD2 CLOCK INTS7 CLASP2 WIZ RPS15A RBM7 ZNF318 GADD45A KAT2B TUBB3 OFD1 KIAA0753 LIN54 TEX19 SFN FBXO5 TTK RHOC CDK4 MARVELD1 KAT14 USP26 KCNA5 CLIP1 SMPD3 MSH2 POC1A CEP152 UVRAG DPEP3 FOXN3 KIF4B CAB39L CCNB1 PIM1 PLAGL1 AVPI1 FBXL18 PKMYT1 PIBF1 MYO16 ASNS CNPPD1 CDCA8 TUBB4A CNOT2 ESCO1 DYNC1LI1 FBXO4 APEX2 CAPN3 ERF TERT DUSP1 HEPACAM2 ETAA1 RPA3 GNAI1 CASP3 RAD51 USP2 KLHL42 CEP76 EP300 TRIM37 KIF11 BIRC5 IK SLC16A1 CEP85 NDE1 MYBL1 KATNB1 DCTN1 RACGAP1 TXNL4A DLG1 INCA1 TRIP13 APBB1 TUBA1C USP19 PLCB1 PLAAT3 CHMP2A UBE2E1 DMC1 BANP ZFP42 M1AP DYNC1H1 MLXIPL BUB1B GFI1 ARHGEF2 FBXL8 EDN1 HDAC3 CPAP ADCYAP1 HELLS CEP57 RBBP4 SEPTIN3 PSMC2 ACTR8 PLK4 PTPRK TDRD9 TFDP2 BIRC6 LPIN1 INSM1 IPO5 ESPL1 REEP4 PSMD2 NANOS3 CNOT10 GML HMCN1 PKIA SLC39A5 TRIAP1 CHMP4C STAG3 CEP295 CDKN2A GFI1B CCNH C2CD3 SIAH2 MRE11 ADARB1 CDC5L GADD45GIP1 ARL8B CDKL1 RHOA NANOGP8 TM4SF5 CDK11B BABAM2 INS EDN3 MNT KIFC1 CNOT6L PHF8 UBD MAEL CDC6 CEP68 RASSF4 GTPBP4 GINS1 RAB11FIP3 CHTF8 APC TACC2 TCIM CYP27B1 E2F3 MSTO1 ZC3HC1 BMAL1 HSPA2 SPAG8 TXNL4B FLCN PLRG1 EXD1 FBXL12 MCM10 PRMT5 GOLGA8R STIL TFDP3 KLHL18 CDC14B DRD2 NR2E1 UIMC1 RTF2 SIPA1 MAGI2 CCNI RRM2 SRPK2 MUC1 MSX1 RRAGA GRK5 NCAPH CALR FGF10 BOLL L3MBTL1

Column: Data_Sheet_3.CSV--id
Caption: cell cycle-associated genes. Finally, 149 genes were determined as cell cycle and prognostic-associated genes (**Supplementary Table 3**)  Prognostic and cell cycle-related Micro RNAs (mRNAs)  Click here for additional data file
Genes (149): CCNYL1 MAPK12 PSMB2 YTHDC2 LZTS2 MARVELD1 TENT4A AZI2 NUDT6 CLTC PINX1 PRR11 TUBG2 CHEK1 STXBP4 NPR2 RBM7 ESCO2 SSX2IP EVI5 MCPH1 PRNP SMAD2 SGO2 ACTR1B RABGAP1 PSMA5 GPSM2 CENPC PLK4 CDK10 CCNA1 TGFB3 PRMT2 NCAPG KIF2A HAUS1 UIMC1 CDKN2A PSMD12 CDK5RAP2 CLOCK KIF20B MAPK15 ANAPC10 ZMPSTE24 LEP AKAP8L RNF212B PHACTR4 PSMD6 PPP2R2A INTS3 ZFYVE19 ZFP42 CDC42 SLF1 SPOUT1 SIPA1 POLD3 MADD ABRAXAS1 BRCA2 FOXC1 CENPK CUZD1 TUBA1C SIAH1 TNKS ERCC3 RIOK2 MAD2L1 ZW10 PCGF2 UBA3 RBL1 NBN KIF3A FES CDK9 NDC1 ZNF385A PDCD6IP CCNF CNOT6 CTDSP1 CCNB3 TSPYL2 ACTR8 KIF15 TUBGCP6 SPAG8 CHMP2B GSPT1 ANAPC2 SUN1 PTTG1 CENPT RRAGB RARA ANXA11 NEK9 TRIM32 CCNA2 SMARCD3 CDK5R2 CDCA2 CHD3 ORC1 TUBA4B CHAMP1 RNF4 MYB CUL9 PTPN6 SMC1B DDX11 TSC1 CNOT7 RUNX3 FZD3 LIN54 DHFR TAOK2 SIAH2 ARHGEF2 SYCE2 HMMR DCTN1 THAP1 CAV2 ARL8A EPB41L2 TEX11 BRIP1 PIDD1 NEK4 RFC1 POU4F1 MARK4 CDC25C DMC1 PRDM5 CTC1 CUL7 PCM1 CCNG1 MAP3K20 TOM1L1

Column: Data_Sheet_4.CSV--Markers
Caption: group. These top 50 upregulated genes were recognized as markers of the corresponding subgroups (**Supplementary Table 4**)  50 upregulated genes identified as markers of the corresponding subgroups  Click here for additional data file
Genes (100): SLC35A3 TOP2A BCAM CHAC2 CLU SFRP4 PTGES3 PARPBP GLO1 TMEM123 AREG MMP11 PRELP CMPK1 ECT2 TAGLN KIF20B CENPU ISLR LGALS1 DEPDC1 HTRA3 DEK CENPK NUF2 PBK IGFBP6 MAD2L1 PHLDA3 AEBP1 HOOK1 SGO2 EMILIN1 EVA1B EFEMP2 CEP55 CDK1 MFAP2 NOX1 TMED5 STARD4 COL6A2 KIF11 CXCL8 SMC4 FBLN2 CYCS ESCO2 MXRA8 MFGE8 APOE CCL19 ISYNA1 ANLN COMP PIGR LYPLA1 TMED2 CLEC11A PLS1 CST1 RAMP1 SFRP2 MMP9 IL33 EREG STK26 RAD51AP1 SKA2 CFD PTGDS NPM1 RARRES2 LRRCC1 FSTL3 CNN1 COL1A1 SRP9 MSLN FLNA SCARF2 MYL9 C3 DES HMGB1 THBS2 CCL21 CCNA2 TWF1 BGN HMMR LTBP3 NOTUM NICOL1 MSMO1 MZT1 FBLN1 AGR2 RCN3 CAVIN3

Column: Data_Sheet_2.CSV--id
Caption: <0.8 or HR >1.2 with p < 0.05, genes with outlier HR were excluded (**Supplementary Table 2**)  Micro RNAs (mRNAs) screened out according to univariate Cox regression analysis, the mRNAs with outlier HR were excluded and the filter was set as HR <0.8 or HR >1.2 and p < 0.05  Click here for additional data file
Genes (1291): FNDC5 IRF2BPL CST11 NUDT6 PAQR6 FDFT1 WFDC10B PDPK1 CTTNBP2NL ANKRD13D ANKRD1 LRRC69 NHLRC4 AGMAT TRIM32 ZBTB18 SYAP1 TTC16 HOXC13 PLAC1 PNMA1 ZFTRAF1 TCEANC GRK3 STX1B KCP GPHA2 RASSF7 GPC2 STAB1 FAM234B SPATA13 SLC25A46 CX3CL1 PDCD6IP CIAO1 CCNA2 ARHGEF17 SFXN3 PON3 PSMB2 PPM1M PRAME MAP2 ABCA7 DRD4 SNAPC4 ANKRD24 NCAPG ZNF630 ANO1 ABRAXAS1 NEK4 TIMP1 CMPK1 SPATA6 GRP DLL3 KIAA1143 MAP3K20 GPSM2 PNLDC1 HOOK1 CALCOCO1 CMC1 CRACR2B TMEM132E CA3 ZSCAN5A GPX3 ZNF282 ANGPTL4 PBXIP1 SH2D6 MOB4 NSMF PIP5KL1 POU3F2 LRRC40 XPO7 CSAD JAG1 PLEKHG2 KCNS1 ZNF212 LARS2 VPS37A RIN2 BCDIN3D NPPA MFHAS1 WDR86 COQ10A FES CD36 DUSP9 ACTR8 ATG4B CCNA1 UBE2G2 SRF HDAC7 PIANP UBE2K DCK COPS4 ERI1 GSR ABTB1 PATL2 GSTM1 NHERF2 CTNNA1 SLC23A2 DIAPH3 HDX RBM3 MAP7 MC1R ATP5MC3 STXBP5 ZNF316 EVA1B MAFK BAHD1 SPOUT1 NKAIN4 TRAF2 TFB1M F2RL2 ADGB FSTL5 HDAC10 MPP2 UNC5C MRS2 DLG4 RAB28 LACC1 NUDT9 TRIM45 ZW10 ALDH2 TGM6 PLEKHG4B DCAF7 CAPS KIF15 THBS3 MPRIP ZCCHC3 CSRP2 TPMT ETF1 PSMA5 NAT2 GABBR1 IL11RA TJAP1 ZNF396 SCG2 ARL4C KRT27 MROH8 CLCC1 PIGF KGD4 NGF MTMR9 ZNF527 ZC3H12C RRAGB PRELID2 CHAMP1 TNKS BDNF PALB2 CUZD1 IL20RB SSX2IP G3BP2 LINGO1 RASGEF1B MFNG FAR2 GJA3 S1PR3 PADI1 CLINT1 NISCH SCP2 SYT17 HOXC8 PDZD4 DEPDC1B ABHD8 METTL25 TRNT1 ZFP2 CSNK1G3 ARSK PMCH SPR PLEKHH3 TSPYL2 RBL1 ACOX1 WIPI2 ISYNA1 TRIM2 ANAPC10 IER5L CPT2 NCKAP5L ESCO2 TPK1 MRPS18C CD1B SIMC1 TMEM154 FAM110A CSTL1 ENOPH1 PIP4K2B PPP1R17 NBPF1 RBCK1 TCEANC2 FAF2 KCNC3 YPEL3 ABCD4 CDC42 MAGEA12 QRICH2 ZNF584 LRRC2 USP20 KIF7 TMED4 ZNF467 GLA TNNT1 HEYL ERLIN2 SMOX RORC LHX3 CRIP2 MBD2 ENTPD4 CCT6B CRYBA4 TOX2 VPS39 LRRC8A MPHOSPH9 INTS12 AOC2 GNG8 PPFIA4 PRG4 AP3B1 SLC2A3 DCTN4 KIF9 ABHD18 PPA2 DNAH1 MAPK11 P2RX5 CORO2B PCSK2 MAN2C1 CDH4 SERTAD2 CALB2 ANKLE1 SEZ6L2 GP6 SLC30A9 PI4K2A LOXL3 MS4A2 SYCE2 TIGD1 RGS3 GPRASP1 CNTF TNFRSF13C GCLM VPS37D GIPC2 INTS3 CANX NOP14 F2RL1 EEIG2 TCAIM DVL3 HS2ST1 ZNF283 HAS1 SGO2 TNFRSF10C ETS2 SLITRK4 SHANK3 FOXC1 DNAJC28 P4HA1 ROBO3 ARHGAP4 RBM7 CPM SYNGR3 SLC36A4 FASTK TBC1D14 ASB3 NOL11 GK TSPEAR CCS ZFYVE19 EVI5 ASIP GCSAML BRCA2 DTWD2 ERFE SORT1 TFAP2B ADAM8 IGSF9 GSTCD CTAG2 RPP14 ZDHHC1 NFATC2IP FKBP4 VDAC3 IL13RA2 WDR31 FJX1 DAPK1 ARHGEF2 ABHD6 SMG8 ZNF496 ZNF649 INAFM1 PPP1R26 OR51B5 ART5 HOXD13 TMEM192 WDR72 CLK3 ZNF442 BARX1 NFKB2 CASP8 PYGO2 PROK1 MAD2L1 PDK3 C12orf56 SUCLG2 NPEPPS SSTR2 FABP7 TRPM5 EGFL7 LBR FHIP1A YJU2B DCTN6 TMED5 ATP5PD BRIP1 SPPL2B DCP1A NFATC1 SLC39A13 PUDP C1orf105 CAPRIN2 AMER3 PIDD1 IRX4 LEPROTL1 AP2M1 TUBA4B CENPT C1RL CUL9 DPY19L1 TUBG2 CCDC125 GPRC5B GRIPAP1 MCPH1 CLYBL HMMR NMNAT1 VMA22 FZD7 MACIR L3HYPDH IFNL1 ARL15 CCDC9B EIF2AK3 FOXI1 SNX7 ARFIP1 ABCD3 CDC25C RIMS4 LENG8 TTC4 SCGB2A2 C2orf68 SLC39A14 AK7 PPP2R2A RTL8C FZD3 SEPHS1 MANEA CENPC ZNF736 FAM111B THAP9 PGM2 NRIP2 UBTD2 C4orf33 FOXH1 CHST14 HNRNPAB TMPRSS11E BCL10 ARHGAP45 KRT84 SLC4A3 TRPV4 TGFB3 CDR2L RNFT1 OVGP1 PTP4A2 VGLL1 JAG2 SCART1 ARHGEF1 FBXO16 ANAPC2 B3GLCT CAPN7 RPGRIP1L CNOT6 TMEM139 PCDHB6 LSAMP JPH3 FBXL5 COQ2 CRLF1 SYT1 LRRC8D PRXL2A TRIP6 RP9 SMAD1 DHX15 NGLY1 RGL2 EPHX3 SLC18A2 RBM47 EXO5 SLC6A1 ULK1 SIX2 ADIPOQ MICALL2 STK25 EXOG C4orf46 CCDC122 SENP8 NRG1 MGST2 AP2B1 ZNF280A AKAP5 LIMK1 IGLON5 CCNG1 RIPK4 RUNX3 LINGO3 NEBL YBX3 CAV2 ZNF552 HSPB1 SLC35G2 RLN3 SLC4A7 PCED1A UBA3 DDX20 MPC1 PHF1 DDX11 TSPAN9 TEX11 TSPAN14 XRRA1 CCDC47 ZNF607 GPSM1 AGAP6 DYM COPS7A ATG4C TRIM8 ITFG2 RNF157 FOXD4 SIAH2 RNF216 DHFR PAQR3 EHD1 HMGCR ALX1 GPR50 TRMT9B FCRL2 COX19 ASAH1 PPP2CB FHL3 CILP2 MAGEC1 ADAMTS6 NDC1 EPHB2 CRTC2 PGBDF SRSF1 LHX2 AJAP1 TEX2 SOX12 HES7 C3orf70 A2ML1 DTX1 MOSPD3 GLP2R PHF2 DCTN1 NAV3 INTS10 MAPK15 CCNYL1 GALNT7 FAM131A COG2 KDM3A CTC1 ACTR1B SLC10A7 CACNA1F SFXN1 CLEC2L REXO2 CLDN6 ANXA11 MADD ELOVL3 GPR173 ZNF276 PPP1R13L BMP2K AGAP3 SAGE1 ZIC4 BRD2 DMPK TRMT10A CLDN17 SEZ6 SIAH1 PDE6B YJEFN3 CARMIL2 RHPN1 MMAA MMS19 SMAP1 DPYSL5 SNAPC5 SPAG8 AJM1 SNAPC3 LTBP3 EBF4 CD1A SIN3B PLIN1 ASRGL1 ENO2 HOXC10 C2CD4C ALAD C11orf68 SCGB1D2 RARA GLMN IFNE KPNA2 PTH1R RAD52 NOXA1 CDIPT NLN SANBR ALDOC CLOCK ATG10 BCAM GCGR CRY2 RSBN1 XAGE2 STPG3 PRSS53 HOXC11 MORC2 DNTTIP2 PSD3 ABHD5 SLC27A6 PAK1 CENPK NSF CHD3 TNK2 PAFAH2 TKTL1 C8G CATSPERB CER1 GDAP1L1 ZBTB34 HMGN2 GMEB1 MARVELD1 ASPG ORC1 PLCB2 UST OR51B4 SCGB2A1 PRKAR2A BCAP29 PPP1R3E TMEM165 ZNF592 ALOX12 DPP7 UCHL1 GPC1 NUDT17 ATCAY POU4F1 EPB41L2 B4GALT6 EXOC3L4 TRAPPC3L ASPDH CUX1 ULK3 BATF ATP6V1B1 FOXS1 LCN8 MCCC2 CDKN2A ASPNAT CACNG7 SIX1 HOXC6 PCDHB5 TRIP10 FBXO25 LHX6 MTUS1 GPRIN3 FGF9 UBXN2A STK35 UCN3 TDRD6 CLCN3 DNAJC3 WDR91 ICOS KIF2A AGGF1 KLC3 TMEM213 KCNIP2 HOXD12 PRPSAP1 LCAT COL26A1 PRMT2 MTNAP1 TIGD6 ACADSB HLF MAPKAPK3 ZNF556 NDOR1 IL7 VAV2 CACNA1D KCTD6 PBX4 POLR2H ENO3 CHST8 PARP6 IDE EGR4 BBS7 APOH SMARCD3 ZFYVE27 TBC1D12 PAGE1 RBM6 SLC25A24 ATG13 LYPD6 MOGS FLOT1 CPT1C MAT1A UIMC1 NOG NSD2 HEXB NPR2 NPDC1 KCNJ14 MAPK8 RBP7 ATP2A1 METTL27 PCOLCE2 ZFR2 CLEC11A SPCS1 LRRN2 CHN2 HSF4 CPD RTN2 MANF TMEM88 EMP2 ZNF428 AMD1 FTCD REXO4 RNF208 NTN5 HOXC4 TNFRSF11A CCNF CDK5R2 MUC16 VRTN RSPO4 PPARGC1A TAS2R38 ODAD1 SPAG4 SIX4 GSPT1 CRYBB3 ARRDC1 TMEM127 SRBD1 LRFN1 ZDHHC11 PLXNA3 INF2 DPH7 SCLT1 ARHGAP26 SRMS STXBP4 SLC35D1 RAB17 ATN1 NOTCH3 KRT4 ELFN1 LONRF1 SUN1 SYN1 CNPY3 FKBP8 C11orf96 RALGDS KLHL23 ZNF132 PDSS2 RYR2 TLX2 SFSWAP VAMP1 MPC2 EEF1A2 GTF2E2 PSMD12 CHMP2B DYNLT2B ADAM9 CUL7 TXNDC12 CLSTN3 VAX2 NEK9 TENT4A DCPH1 POLM SLC16A8 GDI1 CTDSP1 SYT8 SEL1L3 JDP2 CLMB HAUS1 FAM219B OVOL3 ATXN2L LTB4R HNF1B SH3D19 ZNF180 DNAI4 CCNB3 LMBR1L YTHDC2 PGCKA1 SLC43A3 GIGYF1 GSTM2 INPP5E MAT2B WRN XPR1 ARV1 RMDN2 PTTG1 PHF21A SLC2A6 CDK10 ZYG11B MAN1B1 PTTG1IP TRDMT1 ZNF385A PODXL LUZP1 PHACTR3 MAPK9 CHST13 ARL8A EEIG1 MMP10 SHOX2 MSI2 CLRN3 SNAI1 GALNS TAS2R5 VEZF1 OIT3 MEGF6 FAM171A2 MAGEA10 ASB6 MXRA8 PHACTR4 RNF4 MESP2 ZNF565 VWDE USO1 LEP POLG RNF207 ZNF644 PPP1R8 MAPK8IP3 SHANK1 ZDHHC3 PLEC GABRD KIRREL2 HAPLN2 ZFYVE16 KCNQ2 OR2B6 PRNP APC2 TOM1L1 SALL1 ZNF792 SUMO3 INSL3 PPP1R1A VAT1 IQSEC3 XG FAM135A LZTS2 FGF6 ZNF142 TBC1D17 PXDC1 PRR11 GNAT3 TAOK2 BRD3 ELOVL6 TXNL1 ALG9 GIN1 PLCG2 C5orf46 CLTC CHPF2 ABHD4 DLX2 GLYATL1 PARPBP PLCH2 POLD3 PRPS2 MYB DAGLB SPTBN4 ZNF852 CNGA3 CDK9 MRAP FSCN2 USP45 ZNF235 CD58 KCTD1 TAMM41 SPA17 KIAA1958 KCND1 CELF4 LIME1 PTPN6 IFITM10 ZNF133 TRARG1 ADAMTS13 TMC8 VCF1 UBE2D2 MUCL3 POFUT2 SLC29A4 GATA1 ZNF596 GJD3 ISL2 RCCD1 KLF3 CDCA2 DOC2A CBR4 MTHFSD CIBAR1 ZNF692 ZNF532 GRK4 ALDH1A3 STX18 SHC2 HYAL4 RNF212B UCN FOXD1 IZUMO1 QSOX2 PRPF38A CHEK1 STK31 DDAH1 DLAT ANKRD22 SLC4A2 TNNT3 FSTL3 XCL1 ANKZF1 DHRS7 MTA1 CCDC78 ELL PABPC1L THAP1 INSC MAPK12 SEMA4C HSH2D KCNMB3 DEF6 CDC42SE2 SGSM2 LPCAT2 GNG5 PANX2 GABRA3 LGALS14 RSPH14 MAN2A1 SNIP1 HIGD1A ZNF362 ERAP1 LRCH4 TNPO2 SHQ1 CCDC187 MTM1 AIF1L THSD7B PCM1 DEPDC1 TREML2 TUBA1C ATP6V1B2 TNFRSF19 ERMAP COX11 DNAJC4 HOXC9 PARP10 GRSF1 CLDN23 CCDC154 RPS6KA5 ZMIZ2 SERPINH1 BAAT RIPOR1 ZDHHC2 MID2 NAT1 GJB6 ANKRD23 MARK4 CALML6 EN1 GDE1 HPGDS LRRC61 GBP6 DEAF1 OLFM2 COX18 AKAP8L TCF7L1 PEX13 LMAN2L MAGEA1 KIF20B ACOXL ADCY4 BRI3BP CYTH3 RIOK2 IDUA GLRX SLF1 NBN USP53 DENND6A USP38 SPACDR PKM CCDC68 SLC5A12 MAK16 SKIC2 QRSL1 SERAC1 ST7L PCDHB2 RABGAP1 TUBGCP6 GALP SPCS3 KCNQ3 LAMP5 TMEM86B C20orf96 CISD2 KCTD9 LZTS3 ATP6V1C2 GLDN PKN1 LIN54 SLC6A15 SLC39A8 HSD17B4 PCGF2 IL31RA GLI4 ALG6 CTSD HMGXB4 PROCA1 CNOT7 SMIM5 SLC25A51 NCOA7 PRDM5 COX4I2 TMEM184A NUMBL PACS1 CLK1 SIPA1 TPM2 ZNF684 DNAJB2 MTMR7 ZNF614 UBTD1 SERPINA5 ARFGAP2 AGPAT5 SLC4A4 RCHY1 IL13 MED10 WNT16 LMNTD2 TRAF1 CCDC149 GFPT1 TAF1C ZNF160 GNGT1 ARHGAP36 RBM17 OAZ2 DENND4B SUMF2 MMD WIPF3 TDRD7 IPO11 SMAD2 PXK GTSF1 NALF1 TMUB1 CDS1 TNIP3 ULK4 AGAP9 TSC22D4 KIF3A HTR2C CLDN9 FUT4 ERCC3 AGRN ABCB10 IRF7 HDC INTS1 CAMTA1 UBXN8 KRT85 CCRL2 DLX1 ADD2 CAMK2B GAB1 ZNF385C NUP54 ADH5 CLK2 CIDEA ZNF555 S100Z AZI2 ZFP42 C1QTNF4 RNF215 NFATC4 PLK4 BRD9 FANCB DENND6B CD72 HOMER3 PAXX THOC7 DCAF4L2 CYB5R4 ANKS4B CIMAP1D BRICD5 PNPLA7 PINX1 FAM193B DNAH17 LCORL RAB3IL1 DCST2 TSC1 FBH1 KIFC2 ABHD1 ZSCAN32 KYAT3 RAB3B ACMSD GNG12 TBC1D8 ZMPSTE24 KIAA0825 CDK5RAP2 PDE12 GUCA1B RAB36 METTL25B SMC1B LRRC59 RFC1 GRPEL2 PSMD6 LRRN4 ABCC5 PLA2G15 CCL22 PDE1B PDIK1L BOK PMM2 CPA4 RIMKLB DNAJC15 GLCE DMC1 ADM5 SYT4 MACO1 TLE6 ZFP69 CFAP96 ALG14 CERCAM RFFL TAF1B ZBTB48
